Paper: PMC4870815
Source: Rummagene, which extracts columns of genes from supplementary tables. Genes are given as human symbols even where the study used another organism, and not in the table's order.

Column: 12885_2016_Article_2362.nxml--Gene_symbol
Caption: proteins were found as up- and down-regulated by D6 treatments, respectively (Tables 1 and **2**)  Downregulated proteinsRPL24RPL26HNRNPMRPL17SYNCRIPRPS11PPIBH2AFXPDIA4H2AFZHIST1H2ACHIST1H2ABHIST1H2ADDDX17RALYBZW2
Genes (14): H2AC4 RALY H2AZ1 BZW2 HNRNPM H2AC7 PPIB H2AX RPL26 DDX17 RPL24 RPL17 PDIA4 RPS11
